Paper: PMC7195535
Gene lists read by software from the paper's tables and supplementary files (Rummagene). Names were converted to human gene symbols, whatever the organism studied; row order is not kept.

Column: main.nxml--Discriminatory_Approach
Caption: over all correctly classifying classifiers were kept and included several pseudogenes and novel transcripts (**Table 2**)  Comparison of differential gene expression approaches and identification of the 4-gene setDEG (success vs failure)Gene symbolMAN1C1PRSS33AP001830.1FAM153BBCAS1AC007611.1HRH4NAV1VLDLRIL10KRT7AC135068.2AL390198.2H1F0LINC00205GEMIN7-AS1SLFN14KLHL13AC093159.1
Genes (11): BCAS1, H1-0, HRH4, IL10, KLHL13, KRT7, MAN1C1, NAV1, PRSS33, SLFN14, VLDLR

Column: mmc4.xlsx-D29_vs_D0_Failure_selection-Name
Genes (212): ABCB9, ACOD1, ACOX2, ACSL1, ACVRL1, ADAMTS2, ADM, AIM2, ALOX15, ALPL, ANKRD22, AP3B2, APOC1, ARG2, ARHGEF10L, ARHGEF40, B9D1, BCL6, BEND4, BEND7, BHLHA15, BIRC5, BMX, BUB1, C1QA, C1QB, C1QC, CA4, CABP5, CACNA2D3, CAMK1, CASS4, CAT, CCDC170, CCL3, CCNB1, CCNB2, CCR3, CD177, CD19, CD1E, CD22, CD300LB, CD38, CD72, CDC6, CETP, CHAC1, CHAC2, CHI3L1, CHST7, CHST8, CIBAR2, CLEC4D, CLEC4E, CLEC4F, CLEC5A, CLEC9A, CLIC4, CMBL, COXFA4L3, CPEB1, CPNE7, CRIP2, CRISP3, CRISPLD2, CXCL11, CYP19A1, CYSLTR2, DAAM2, DDIT4, DEPP1, DERL3, DIPK1B, DNASE1L3, DUSP6, E2F1, EBI3, EEF1A2, EGFL7, EGR3, ERFE, FAM20A, FCRL2, FCRL5, FFAR3, FGFR2, FKBP11, FKBP5, FLT1, FLT3, FOLR3, G0S2, GALNT14, GCKR, GGH, GGTA1, GLDC, GOLGA8K, GPR42, GPR84, GPT2, H1-2, H2AC13, H2AC18, H2AC25, H2BC21, H2BC26, H2BC5, H3C4, H4C12, H4C8, HES1, HES6, IFI27, IFI27L1, IGFL2, IGLL5, IL18R1, IL1R2, IL1RN, ITGA4, ITGA7, ITGA8, JCHAIN, KCNE1, KCNN3, KIFC3, KREMEN1, LDHD, LGALS2, LILRA4, LILRA5, LOC102724971, LRG1, LRRTM2, LTF, LY6G6D, MANF, MCEMP1, MGAM, MMP9, MT1G, MT1H, MTARC1, MYBL2, MYL6B, MZB1, NHS, NME1, NME1-NME2, NR1H2, NRN1, OLAH, OLFM4, OLIG2, OR2B6, P2RX5, PHGDH, PID1, PIR, PLAAT2, PLIN4, PLVAP, PMP22, POU2AF1, PTGDR2, PYCR1, RAB13, RAB44, RGS16, RGS6, RHOB, RRM2, RTN1, S100A12, S100A9, SDC1, SEZ6L, SGK1, SHCBP1, SIGLEC8, SKA1, SLC26A8, SLC39A8, SLC6A19, SLCO4A1, SMIM1, SOCS1, SPNS2, ST14, TCF3, TDRD9, TGFBI, TLL2, TLR5, TMT1B, TNFAIP6, TNFRSF17, TPPP3, TPST1, TRIP13, TUBA3C, TXNDC5, UBE2C, UCHL1, UPB1, VNN1, VSIG4, ZBTB16, ZBTB32, ZNF816-ZNF321P

Column: mmc4.xlsx-D29_vs_D0_Failure_selection-ENSEMBL
Genes (213): ABCB9, ACOD1, ACOX2, ACSL1, ACVRL1, ADAMTS2, ADM, AIM2, ALOX15, ALPL, ANKRD22, AP3B2, APOC1, ARG2, ARHGEF10L, ARHGEF40, B9D1, BCL6, BEND4, BEND7, BHLHA15, BIRC5, BMX, BUB1, C1QA, C1QB, C1QC, CA4, CABP5, CACNA2D3, CAMK1, CASS4, CAT, CCDC170, CCL3, CCN3, CCNB1, CCNB2, CCR3, CD177, CD19, CD1E, CD22, CD300LB, CD38, CD72, CDC6, CETP, CHAC1, CHAC2, CHI3L1, CHST7, CHST8, CIBAR2, CLEC4D, CLEC4E, CLEC4F, CLEC5A, CLEC9A, CLIC4, CMBL, COXFA4L3, CPEB1, CPNE7, CRIP2, CRISP3, CRISPLD2, CXCL11, CYP19A1, CYSLTR2, DAAM2, DDIT4, DEPP1, DERL3, DIPK1B, DNASE1L3, DUSP6, E2F1, EBI3, EEF1A2, EGFL7, EGR3, ERFE, FAM20A, FCRL2, FCRL5, FFAR3, FGFR2, FKBP11, FKBP5, FLT1, FLT3, FOLR3, G0S2, GALNT14, GCKR, GGH, GGTA1, GLDC, GOLGA8K, GPR42, GPR84, GPT2, H1-2, H2AC13, H2AC25, H2BC21, H2BC26, H2BC5, H2BC8, H3C4, H4C12, H4C8, HES1, HES6, IFI27, IFI27L1, IGFL2, IGLL5, IL18R1, IL1R2, IL1RN, ITGA4, ITGA7, ITGA8, JCHAIN, KCNE1, KCNN3, KIFC3, KREMEN1, LDHD, LGALS2, LILRA4, LILRA5, LOC124903372, LRG1, LRRTM2, LTF, LY6G6D, MANF, MCEMP1, MGAM, MMP9, MT1G, MT1H, MTARC1, MYBL2, MYL6B, MZB1, NHS, NME1, NME1-NME2, NR1H2, NRN1, OLAH, OLFM4, OLIG2, OR2B6, P2RX5, PHGDH, PID1, PIR, PLAAT2, PLIN4, PLVAP, PMP22, POU2AF1, PTGDR2, PYCR1, RAB13, RAB44, RGS16, RGS6, RHOB, RRM2, RTN1, S100A12, S100A9, SDC1, SEZ6L, SGK1, SHCBP1, SIGLEC8, SKA1, SLC26A8, SLC39A8, SLC6A19, SLCO4A1, SMIM1, SOCS1, SPNS2, ST14, TCF3, TDRD9, TGFBI, TLL2, TLR5, TMT1B, TNFAIP6, TNFRSF17, TPPP3, TPST1, TRIP13, TUBA3C, TXNDC5, UBE2C, UCHL1, UPB1, VNN1, VSIG4, ZBTB16, ZBTB32, ZNF816-ZNF321P

Column: mmc3.xlsx-D29_vs_D0_Success_selection-Name
Genes (469): ACAT1, ACCS, ACOD1, ACOT11, ACSM3, ACSS1, ADA2, ADAMTS14, ADAMTS2, ADCY3, ADGRE3, ADM, ADORA3, AHNAK, AIM2, AKAP12, ALOX15, AMPD2, ANKRD22, ANKRD37, ANXA3, APOE, APOL4, ARHGEF10L, ASCC2, ASPNAT, ASS1, ATF3, ATP1A1, AZU1, BCAT1, BEND7, BIRC5, BMX, BOLA2B, BUB1, C1QA, C1QB, C1QC, C4BPA, CA4, CACNA2D3, CACNB4, CACNG6, CACNG8, CADM1, CALCOCO1, CALHM6, CAMK1, CASS4, CAT, CCDC170, CCL23, CCL3, CCNB1, CCNB2, CCR3, CCT2, CD101, CD177, CD1C, CD200R1, CD274, CD300LB, CD38, CD4, CD9, CD93, CDC25A, CDC45, CDC6, CDCA5, CDK1, CDK15, CDKN1C, CDKN3, CEBPE, CENPU, CENPW, CEP55, CFH, CHAC1, CHAC2, CHD6, CHI3L1, CHST7, CHST8, CIBAR1, CKS1B, CKS2, CLC, CLEC1B, CLEC4D, CLEC4E, CLEC4F, CLEC5A, CNIH3, CNR2, COL9A2, COQ8A, COX6C, COXFA4L3, CPA3, CRYL1, CSF1R, CST3, CTSG, CUEDC1, CXCL10, CXCL11, CXCL5, CXCR2, CYP19A1, CYP4F12, CYSLTR2, DBI, DCAF13, DCTN1, DDIT4, DEFA1, DEFA1B, DEFA3, DEFA4, DEPDC1, DEPP1, DHFR, DHRS1, DLGAP5, DPEP2, DPM2, DRAM1, E2F1, EAF2, EBI3, EEF1B2, ELANE, ELMO1, ENKUR, ENPP3, EPHA4, EPPK1, ERFE, ERP29, ETV7, FABP5, FAM124B, FAM20A, FAM89A, FBXO7, FCER1A, FCGR1A, FERRY3, FFAR3, FGFR2, FHL3, FKBP11, FKBP5, FLNB, FLT1, FLT3, FLVCR2, FRY, FUCA1, G0S2, GAS6, GATA1, GATA2, GBP1, GBP6, GCKR, GCSAML, GFI1B, GFPT2, GGH, GGTA1, GINS2, GJB6, GLDC, GLDN, GMNN, GNA12, GNL3, GPBAR1, GPR176, GPR34, GPR82, GPR84, GRHL1, GYG1, GZMB, H1-0, H2AB3, H2AC18, H2BC5, H4C8, HAPLN3, HASPIN, HAT1, HDC, HEMGN, HES1, HES4, HMGB3, HMMR, HOXA9, HPD, HPN, HRH4, HSP90AB1, HSP90B1, HSPE1, HVCN1, IFIT1B, IFNG, IGF2, IL10, IL18RAP, IL1R2, IL27, IL33R, IL34, IL5RA, IL6, INKA2, INPP5A, ISOC2, ITGA5, ITGAM, ITSN1, JAK3, KBTBD11, KCNK12, KCTD15, KIF11, KIF15, KIT, KLHDC7A, KLHDC8B, KLHL13, KPNA2, KREMEN1, LEF1, LFNG, LGALS12, LGALS2, LHX4, LILRA4, LIMK1, LMOD1, LOC102723475, LONRF3, LRG1, LRIG1, LRRC17, LSM7, LTC4S, LYPD2, MAD2L1, MAFF, MANF, MAOB, MARCKSL1, MCEMP1, MEGF6, MELK, MINDY4, MLXIPL, MMP9, MND1, MPEG1, MPO, MRAP2, MRC2, MS4A2, MS4A4A, MT1E, MT1G, MT1H, MTHFD2, MYBL2, MYCL, MYCT1, MYDGF, MYL4, MYL6B, MYO1B, MZB1, NAAA, NAPA, NBPF26, NCAPG, NDUFB3, NDUFS4, NEK2, NELL2, NEURL1, NFKB2, NHS, NME1, NME1-NME2, NMT2, NPFF, NPM3, NR1D2, NR1H2, NRN1, NUAK2, NUF2, OAZ2, OIP5, OLAH, OLIG1, OLIG2, OPLAH, OR2W3, OSM, P2RX5, P2RX6, P2RY2, PAICS, PAQR7, PATJ, PCDH8, PDCD1LG2, PDE9A, PGM5, PHLDA1, PI3, PIF1, PIK3R6, PIMREG, PLAAT5, PLAC8, PLCD1, PLD3, PLD4, PLEKHA7, PLEKHG3, PLIN4, PLVAP, PMP22, POLL, PPA1, PPAN-P2RY11, PPFIA4, PPFIBP2, PRDM1, PRDX4, PRLR, PRPS2, PRSS33, PRSS41, PSMA2, PSMA3, PSMA4, PSMA6, PSMD14, PTGDR2, PUM3, PYCR1, PYROXD2, R3HDM4, RAB44, RGS1, RGS16, RHOB, RNF144A, RPL26L1, RPL36A-HNRNPH2, RRM2, RTN1, RUNDC3A, S100A12, S100A8, S100A9, S1PR1, SAMSN1, SAPCD2, SARNP, SASH1, SBNO2, SCRN1, SDC1, SDC2, SEC11C, SEC14L4, SEMA3C, SEPTIN4, SFRP2, SGK1, SGO2, SH2B3, SHCBP1, SIAE, SIGLEC10, SIGLEC11, SIGLEC8, SLC26A8, SLC29A1, SLC37A2, SLC39A8, SLC47A1, SLCO4A1, SLFN14, SLIRP, SMIM10L2A, SMPD3, SNRPD1, SNRPG, SOCS1, SOCS3, SORD, SPC25, SPIN3, SPNS2, SPNS3, SRGAP3, SSBP2, SUB1, SULF2, SYNE1, TC2N, TCF7, TGFBI, TGIF2-RAB5IF, TGM3, THBD, THBS4, TIAM2, TIFA, TIMD4, TIMM10, TIPE3, TMEM54, TMT1B, TNFAIP3, TNFAIP6, TPST1, TRIM6-TRIM34, TRIP13, TROAP, TTK, TUBA3C, TUBB2A, TXN, TXNDC5, TXNRD2, UBD, UBE2C, UBE2T, UCHL1, UGT2A3, ULK2, USB1, UTRN, VAMP5, VCL, VNN1, VPS9D1, VSIG4, VSTM1, WWC3, ZBTB16, ZBTB32, ZBTB44, ZDHHC19, ZG16B, ZNF703, ZWINT

Column: mmc3.xlsx-D29_vs_D0_Success_selection-ENSEMBL
Genes (470): ACAT1, ACCS, ACOD1, ACOT11, ACSM3, ACSS1, ADA2, ADAMTS14, ADAMTS2, ADCY3, ADGRE3, ADM, ADORA3, AHNAK, AIM2, AKAP12, ALOX15, AMPD2, ANKRD22, ANKRD37, ANXA3, APOE, APOL4, ARHGEF10L, ASCC2, ASPNAT, ASS1, ATF3, ATP1A1, AZU1, BCAT1, BEND7, BIRC5, BMX, BOLA2B, BUB1, C1QA, C1QB, C1QC, C4BPA, CA4, CACNA2D3, CACNB4, CACNG6, CACNG8, CADM1, CALCOCO1, CALHM6, CAMK1, CASS4, CAT, CCDC170, CCL23, CCL3, CCN3, CCNB1, CCNB2, CCR3, CCT2, CD101, CD177, CD1C, CD200R1, CD274, CD300LB, CD38, CD4, CD9, CD93, CDC25A, CDC45, CDC6, CDCA5, CDK1, CDK15, CDKN1C, CDKN3, CEBPE, CENPU, CENPW, CEP55, CFH, CHAC1, CHAC2, CHD6, CHI3L1, CHST7, CHST8, CIBAR1, CKS1B, CKS2, CLC, CLEC1B, CLEC4D, CLEC4E, CLEC4F, CLEC5A, CNIH3, CNR2, COL9A2, COQ8A, COX6C, COXFA4L3, CPA3, CRYL1, CSF1R, CST3, CTSG, CUEDC1, CXCL10, CXCL11, CXCL5, CXCR2, CYP19A1, CYP4F12, CYSLTR2, DBI, DCAF13, DCTN1, DDIT4, DEFA1, DEFA1B, DEFA3, DEFA4, DEPDC1, DEPP1, DHFR, DHRS1, DLGAP5, DPEP2, DPM2, DRAM1, E2F1, EAF2, EBI3, EEF1B2, ELANE, ELMO1, ENKUR, ENPP3, EPHA4, EPPK1, ERFE, ERP29, ETV7, FABP5, FAM124B, FAM20A, FAM89A, FBXO7, FCER1A, FCGR1A, FERRY3, FFAR3, FGFR2, FHL3, FKBP11, FKBP5, FLNB, FLT1, FLT3, FLVCR2, FRY, FUCA1, G0S2, GAS6, GATA1, GATA2, GBP1, GBP6, GCKR, GCSAML, GFI1B, GFPT2, GGH, GGTA1, GINS2, GJB6, GLDC, GLDN, GMNN, GNA12, GNL3, GPBAR1, GPR176, GPR34, GPR82, GPR84, GRHL1, GYG1, GZMB, H1-0, H2AB3, H2BC5, H4C8, HAPLN3, HASPIN, HAT1, HDC, HEMGN, HES1, HES4, HMGB3, HMMR, HOXA9, HPD, HPN, HRH4, HSP90AB1, HSP90B1, HSPE1, HVCN1, IFIT1B, IFNG, IGF2, IL10, IL18RAP, IL1R2, IL27, IL33R, IL34, IL5RA, IL6, INKA2, INPP5A, ISOC2, ITGA5, ITGAM, ITSN1, JAK3, KBTBD11, KCNK12, KCTD15, KIF11, KIF15, KIT, KLHDC7A, KLHDC8B, KLHL13, KPNA2, KREMEN1, LEF1, LFNG, LGALS12, LGALS2, LHX4, LILRA4, LIMK1, LMOD1, LOC102723475, LOC124903372, LONRF3, LRG1, LRIG1, LRRC17, LSM7, LTC4S, LYPD2, MAD2L1, MAFF, MANF, MAOB, MARCKSL1, MCEMP1, MEGF6, MELK, MINDY4, MLXIPL, MMP9, MND1, MPEG1, MPO, MRAP2, MRC2, MS4A2, MS4A4A, MT1E, MT1G, MT1H, MTHFD2, MYBL2, MYCL, MYCT1, MYDGF, MYL4, MYL6B, MYO1B, MZB1, NAAA, NAPA, NBPF26, NCAPG, NDUFB3, NDUFS4, NEK2, NELL2, NEURL1, NFKB2, NHS, NME1, NME1-NME2, NMT2, NPFF, NPM3, NR1D2, NR1H2, NRN1, NUAK2, NUF2, OAZ2, OIP5, OLAH, OLIG1, OLIG2, OPLAH, OR2W3, OSM, P2RX5, P2RX6, P2RY2, PAICS, PAQR7, PATJ, PCDH8, PDCD1LG2, PDE9A, PGM5, PHLDA1, PI3, PIF1, PIK3R6, PIMREG, PLAAT5, PLAC8, PLCD1, PLD3, PLD4, PLEKHA7, PLEKHG3, PLIN4, PLVAP, PMP22, POLL, PPA1, PPAN-P2RY11, PPFIA4, PPFIBP2, PRDM1, PRDX4, PRLR, PRPS2, PRSS33, PRSS41, PSMA2, PSMA3, PSMA4, PSMA6, PSMD14, PTGDR2, PUM3, PYCR1, PYROXD2, R3HDM4, RAB44, RGS1, RGS16, RHOB, RNF144A, RPL26L1, RPL36A-HNRNPH2, RRM2, RTN1, RUNDC3A, S100A12, S100A8, S100A9, S1PR1, SAMSN1, SAPCD2, SARNP, SASH1, SBNO2, SCRN1, SDC1, SDC2, SEC11C, SEC14L4, SEMA3C, SEPTIN4, SFRP2, SGK1, SGO2, SH2B3, SHCBP1, SIAE, SIGLEC10, SIGLEC11, SIGLEC8, SLC26A8, SLC29A1, SLC37A2, SLC39A8, SLC47A1, SLCO4A1, SLFN14, SLIRP, SMIM10L2A, SMPD3, SNRPD1, SNRPG, SOCS1, SOCS3, SORD, SPC25, SPIN3, SPNS2, SPNS3, SRGAP3, SSBP2, SUB1, SULF2, SYNE1, TC2N, TCF7, TGFBI, TGIF2-RAB5IF, TGM3, THBD, THBS4, TIAM2, TIFA, TIMD4, TIMM10, TIPE3, TMEM54, TMT1B, TNFAIP3, TNFAIP6, TPST1, TRIM6-TRIM34, TRIP13, TROAP, TTK, TUBA3C, TUBB2A, TXN, TXNDC5, TXNRD2, UBD, UBE2C, UBE2T, UCHL1, UGT2A3, ULK2, USB1, UTRN, VAMP5, VCL, VNN1, VPS9D1, VSIG4, VSTM1, WWC3, ZBTB16, ZBTB32, ZBTB44, ZDHHC19, ZG16B, ZNF703, ZWINT

Column: mmc2.docx-0-Gene
Genes (5): HRH4, IL10, PRSS33, SLFN14, TBP
